Paper: PMC12232578
Source: Rummagene, which extracts columns of genes from supplementary tables. Genes are given as human symbols even where the study used another organism, and not in the table's order.

Column: 12864_2025_Article_11691.nxml-Table_2-Mapped_gene
Genes (14): JAZF1 PXDN CD200R1L CYP4B1 KIAA1549L SLIT3 RBFOX3 PROX1 SGCZ SLC35F4 ARID5B SGMS1 LMAN1 GLDN
